Gene lists read by software from the paper's tables and supplementary files (Rummagene). Names were converted to human gene symbols, whatever the organism studied; row order is not kept.

Genes (8): ACP5, ATP6V0D2, CALCR, CTSK, GAPDH, MMP9, OCSTAMP, OSCAR
Column: ijms-26-08707.nxml-Table_2-Target_Gene

Paper: PMC12429117
